Paper: PMC7160390
Source: Rummagene, which extracts columns of genes from supplementary tables. Genes are given as human symbols even where the study used another organism, and not in the table's order.

Column: mmc2.xlsx-B-Entrez_Gene_Symbols
Caption: RNA sequencing (RNA-seq) to examine the changes in transcription occurring due to TNT treatment (**Table S1**)  Table S1. Transcriptional Comparison of RPE Treated with TGFβ and/or TNFα
Genes (558): ABCA2 ABCB5 ABCC5 ABCG1 ABHD2 ABI3BP ACOT7 ACSS1 ADAD2 ADAM12 ADAMTS1 ADAMTS6 ADAP1 ADD2 ADGRG1 AFF1 AHCYL2 AIMP1 AKR1B1 ALDH1A3 ALDH6A1 ALPK2 ANGPTL4 ANKH ANKRD2 ANKRD30BL ANO9 ANOS1 AP1M2 AP1S1 APC APCDD1L ARPC2 ARRDC3 ARSI ASB13 ATOH8 ATOX1 ATP1A3 ATP1B1 ATP2B2 ATP8A1 AXL BAIAP3 BASP1 BAX BAZ1A BCAS4 BCL7C BCO1 BGN BIRC3 BIRC5 BMF BMP7 BMPER BOC BRD9 C1QTNF1 C1orf35 CA14 CA2 CACNA1A CACNA1D CAMK2A CAPG CAPN12 CAPN3 CARD11 CAV1 CBR3 CBX7 CCBE1 CCDC112 CCDC13 CCDC25 CCDC34 CCDC80 CCDC85B CCL18 CCL2 CCL5 CCL7 CD74 CD82 CDC20 CDC42EP2 CDH19 CDH3 CDH4 CDKN1C CDO1 CEBPD CENPE CFB CHI3L1 CHST11 CLCN2 CLDN11 CLDN19 CLIC1 CLIC6 CLSPN CLSTN2 CLU CLUL1 CNGB3 CNN1 CNTNAP3 COL1A1 COL7A1 COLEC12 CP CPNE7 CPVL CREB3L1 CRPPA CRX CRY2 CSPG5 CSRNP3 CST3 CTSV CTXN1 CXCL1 CXCL6 CXCL8 CXCR4 CYP1B1 CYP27A1 CYP4V2 DAPK3 DAPL1 DDR2 DDX18 DDX27 DHRS2 DMXL1 DPP4 DPYS DPYSL3 DRAP1 DTX4 DUSP6 EBI3 EDF1 EDN1 EGFL7 EGR1 EHD1 EIF2S2 EIF3J EIF4EBP1 EIF5B EIF6 ELN EMP3 ENPP2 EPHB2 ERBB4 ERMP1 ESF1 ETS1 ETV7 EVA1B FADS1 FAM114A1 FAM133B FAM13A FAM221A FAM43B FAXDC2 FBLIM1 FGF1 FGFR2 FHIP1A FILIP1L FLNC FLVCR2 FNDC5 FOLR3 FOS FOSL1 FOXL1 FOXL2 FRZB FSD1 FST FSTL3 FXYD5 FYB2 FZD1 FZD8 GABRE GAP43 GBP1 GBP2 GDF11 GDF5 GEM GLIPR1 GLUL GNAO1 GPATCH4 GPER1 GPNMB GPRASP1 GPSM3 GPX3 GRAMD1B GRAMD4 GULP1 H1-2 HGD HHATL HKDC1 HLA-DRB5 HMGA1 HMGA2 HNF4A HSD17B2 ICAM1 IER3 IFI27 IFI27L2 IGFBP3 IGFBP6 IGSF21 IKBKE IL11 IL27RA IL32 IL7R INHBA INPP5K INSR INTS6 IQGAP2 IQSEC1 ISG15 ITGA5 ITGA6 ITGA9 ITGB8 ITM2C ITPKB ITPR1 ITPRID2 IVL JCHAIN JPT1 KCNH5 KCNJ13 KCNMA1 KCTD17 KIF21B KIFC3 KIN KNOP1 KPRP KREMEN1 KRT14 KRT19 KRT33B KRT34 KRT7 KRT81 KRT83 LAMB3 LAMC2 LDLRAD2 LGALS1 LIFR LIMD2 LIPG LMO4 LMTK2 LRATD1 LRP8 LSR LTB LTBP2 LYAR MAN1C1 MAOB MAP1B MAP7D3 MATK MBP MDK MEGF9 MERTK METAP2 MFAP3L MFSD2B MGLL MISP MMP2 MRPL12 MRPL28 MRPS5 MRTO4 MSC MSLN MT1G MTSS1 MTUS1 MUC1 MYBL2 MYL6 MYO7A MYRIP NALCN NBEAL1 NCAM2 NCCRP1 NDRG1 NDUFA11 NEBL NEGR1 NELL2 NES NEXN NFKB2 NFKBIE NID2 NLRP1 NMNAT3 NOSIP NPFFR1 NPPB NR1D2 NRP2 NYX OGDHL OR51E2 OTX2 PAG1 PALMD PAPSS2 PARP12 PCDH7 PCDHGA2 PCDHGB7 PCMTD2 PCP4 PDCD1LG2 PDE2A PDE4B PDGFD PDLIM4 PDLIM7 PDP2 PDZK1IP1 PER3 PFKFB2 PFN1 PHKA1 PHLDA2 PI3 PIP5K1B PITPNM2 PKD1L2 PLA1A PLAU PLCE1 PLCH1 PLCL1 PLEKHA7 PLEKHB1 PLEKHH1 PLEKHN1 PLEKHO1 PLPP4 PMEL PMP22 PNMA8A PNPLA3 PODXL POLR1F POLR1G POU2F2 PPAN PPIG PPM1K PPM1L PPP1R14B PPP1R18 PRDM16 PRLR PRRG2 PRSS33 PSMA4 PSMB10 PSME2 PTCH1 PTGER2 PTGIR PTK2B PTMS PTPN13 PTPRG PTPRU PTX3 RAB13 RABL6 RAC2 RAD9A RARRES1 RBMX2 RDH10 RELB RELT RGCC RGMA RGR RHOC RIN1 RMND5A RNASE1 ROR2 RORB RPE65 RRAGD RRAS RSPO3 RTN2 S100A11 S100A2 S100A3 S100A6 SASH1 SELPLG SEMA5A SEMA7A SERINC4 SERINC5 SERPINA3 SERPINB2 SERPINB7 SERPINE1 SERPINE2 SERPINE3 SERPINF1 SERPINF2 SESN3 SFRP1 SFRP5 SGK1 SH3BGRL3 SHANK2 SIRPA SLC12A2 SLC13A4 SLC15A3 SLC16A10 SLC16A12 SLC1A7 SLC22A8 SLC23A2 SLC2A12 SLC2A6 SLC30A2 SLC38A3 SLC38A5 SLC39A12 SLC45A2 SLC4A5 SLC5A3 SLC7A8 SLCO4A1 SLITRK5 SMTN SNAP91 SNCG SOCS3 SOD3 SOSTDC1 SOX10 SOX4 SOX9 SPHK1 SPOCD1 SPTBN2 SRPX2 ST3GAL5 ST6GALNAC2 STAB1 STAP2 STOX1 STRIP2 SULT1C2 SVOP SYDE2 SYNE2 SYTL3 TAGLN TAGLN2 TCN1 TCOF1 TEF TET1 TEX2 TF TGFB1I1 TGFBI TGFBR3 THSD1 THY1 TLCD4 TM4SF1 TM4SF4 TMCC3 TMEM164 TMEM38A TMEM38B TMEM72 TMEM92 TMSB10 TNC TNFAIP2 TNFAIP3 TNFRSF9 TNIP1 TNNT1 TPD52L1 TPM1 TPM2 TPP1 TRAF1 TRIM58 TRMT9B TRPM3 TRPV4 TSC22D3 TSPAN10 TTLL4 TTR TYMP TYR TYRP1 UPF2 UPF3B VAMP5 VASP VAV3 VDR VEGFA VGF WNT5B ZAN ZBTB16 ZCRB1 ZFP36L2 ZNF483 ZNF536 ZNF593 ZNF92

Column: mmc2.xlsx-C-Entrez_Gene_Symbols
Caption: RNA sequencing (RNA-seq) to examine the changes in transcription occurring due to TNT treatment (**Table S1**)  Table S1. Transcriptional Comparison of RPE Treated with TGFβ and/or TNFα
Genes (17): ADAMTS6 COL1A1 EDN1 ERMN IQSEC3 NEGR1 NEXN PRODH RGR RLBP1 RPE65 SLC39A12 SLC6A13 SLC6A20 SOSTDC1 TAGLN TGFBI

Column: mmc5.xlsx-A-Entrez_Gene_Symbols
Caption: and TNT conditions, 424 were identified as likely TFs (GO:0006355, “regulation of transcription, DNA-templated”) (**Table S4**)  Table S4. Epigenetic and Transcriptional Integration Identifies Genetic Loci Differentially Expressed in RPE Treated with TGFβ and/or TNFα
Genes (423): ABCA2 ABCG1 ABLIM3 ACAD8 ACVR2B AFF1 AFF3 AHR AMH APP ARHGAP22 ARHGEF2 ARID4A ARID5A ASCC2 ASXL2 ATF4 ATF7IP AURKB BACH1 BASP1 BAZ1A BCL3 BCL6 BCOR BHLHE41 BIRC5 BLOC1S2 BMP7 BRD9 BRMS1 BRWD1 BTAF1 BUD31 CAMK2A CAND2 CAPN3 CARD11 CARM1 CAT CAV1 CAVIN1 CBX7 CCAR1 CCN1 CDH1 CDKN1B CDKN2A CDKN2B CDX1 CELSR2 CHRD CHRDL1 CIRSR CLU COL1A1 COPRS CRABP2 CREB3 CREBL2 CREBRF CREG1 CRX CRY2 CSDC2 CSRNP3 CTH DACT1 DAPK3 DAXX DBP DDI2 DDR2 DDX3X DENND4A DICER1 DLX2 DMRTA1 DNAJC2 DRAP1 DVL1 DYNLL1 ECM1 EDF1 EDN1 EEF1D EFEMP1 EFNA1 ELL2 ELOB ELOF1 ELP1 ENO1 EPAS1 ERCC6 ESF1 ETS1 ETV3 EZH1 FADS1 FGF1 FGFR2 FHOD1 FLNA FOSL1 FOXC2 FOXH1 FOXL1 FOXM1 FOXP1 FOXQ1 FOXS1 FST FSTL3 FZD1 FZD4 FZD5 FZD6 FZD8 GAS6 GATA3 GMCL1 HACE1 HAND2 HDGF HES4 HEY1 HIC1 HIPK1 HLTF HMGA1 HMGA2 HMOX1 HNF4A HNRNPAB HRAS ICAM1 ID2 IL11 IL33 IL6 ILK INHBA INO80E INPP5K INSR IRAK1 IRAK2 IRF1 ITGA6 JAG1 JMY JUP KANK1 KAT2B KAT7 KDM3B KDM6B KLF10 KLF12 KLF16 KLF2 KLF6 KLF9 KMT2C KMT5A LANCL2 LEMD3 LGR4 LIF LIMD1 LMCD1 LMO4 LOXL3 LPIN2 LRP6 LRP8 MAF MAFA MAML2 MAP2K6 MAP3K2 MAPK10 MAPK7 MBD3 MCF2L MDFI MDK MED13 MED27 MET MIER2 MITF MLXIP MLXIPL MRPL12 MRTFB MT3 MTA2 MUC1 MXD3 MXD4 MYRF NAT14 NCOA2 NDUFA13 NEDD4L NELFE NEO1 NFATC4 NFKB1 NFKB2 NFKBIA NFKBIB NGF NKAP NKX3-1 NLRC5 NOG NR1D2 NR2C2 NRG1 NRL NUP62 NUPR1 OTX2 PA2G4 PAX6 PAXBP1 PBX4 PCGF5 PDCD4 PDE2A PDE8A PDGFB PDLIM1 PER1 PER3 PFDN1 PFN1 PHF10 PHF2 PIK3R1 PKN2 PKNOX2 PLK1 PLK3 PMF1 PML PNRC1 POU2F2 PPARA PPP1R12A PPP1R13L PPP3CA PRDM16 PRDX3 PRKCB PRKCQ PRKDC PRMT6 PRNP PTCH1 PTEN PTHLH PTTG1 PYGO1 RAD21 RAI1 RALGAPA1 RASSF7 RBCK1 RBL2 RBPJ RCAN1 RCBTB1 RFXANK RGCC RGMB RHOG RNASEL RNF141 RNF25 ROR2 RORA RORB RSF1 RTF1 RUNX1 S1PR1 SATB1 SCAI SERPINF2 SERTAD1 SERTAD3 SETDB2 SFRP1 SFSWAP SGK1 SKIL SLC2A4RG SLTM SMAD6 SMAD7 SMAD9 SMARCA2 SMARCA4 SMURF2 SNAI1 SNF8 SOSTDC1 SOX17 SOX4 SOX8 SOX9 SP4 SPART SPHK1 SRA1 SREBF2 SSBP3 STAT6 STING1 TADA2B TAF15 TAF1L TAF3 TBX3 TCF3 TCF4 TCF7 TCFL5 TDG TEAD2 TEF TENM2 TET1 TFPT TGFB1I1 TGFBR3 TGFBRAP1 THRA TICAM1 TLE5 TNFAIP3 TNIP1 TNIP2 TNKS TOB1 TRAF1 TRAF2 TRIM16 TRRAP TSC22D3 TSPYL2 TTF1 TXN TXNIP UBA52 UBE2I UBR2 VDR VPS25 WNT11 WNT5A WNT7A WWTR1 YAF2 YWHAB ZBED3 ZBTB10 ZBTB16 ZBTB21 ZBTB26 ZBTB38 ZBTB41 ZC3H12A ZFP36L1 ZFP36L2 ZFPL1 ZFYVE16 ZKSCAN1 ZMIZ2 ZMYND11 ZNF214 ZNF217 ZNF221 ZNF229 ZNF233 ZNF276 ZNF28 ZNF304 ZNF331 ZNF354C ZNF382 ZNF385A ZNF395 ZNF469 ZNF507 ZNF510 ZNF518A ZNF536 ZNF570 ZNF580 ZNF585B ZNF589 ZNF593 ZNF594 ZNF615 ZNF668 ZNF680 ZNF684 ZNF692 ZNF709 ZNF711 ZNF772 ZNF800 ZNF814 ZNF827 ZNF844 ZNF875 ZNF879 ZNF92

Column: mmc5.xlsx-B-Symbol
Genes (226): ABCC3 ACAP1 ADA ADAM12 ADAM19 ADAMTS1 ADAMTS16 ADAMTS5 ADAMTS6 ADAMTSL3 ADGRG1 AIFM3 ALS2CL AMTN ANGPTL4 APBA2 ARSI ASGR1 ATP10B ATP1B2 AXL BIRC5 BMP1 C3 CAPN3 CCDC13 CCDC80 CD68 CD74 CDKN2B CEBPD CERCAM CFB CFH CFI CHI3L1 CHRD CHRNB4 CLIC3 CLTRN CNDP1 CNN1 COL1A1 COL5A1 COL5A2 COL9A2 COLEC12 CP CRABP2 CREB3L1 CRLF1 CRPPA CRX CSDC2 CXCL14 DACT1 DRAM1 DUSP26 ECM1 EDN1 EGFL7 EGFR EHD2 EMP3 ENTPD3 EPHA2 EPHB2 EPS8L2 EVA1A FAM181B FBLIM1 FGF1 FGF11 FHL3 FKBP10 FLNC FOSL1 FOXC2 FST FSTL3 FXYD5 GAL GASK1B GGT5 GJD2 GLIPR1 GLIPR2 GPCPD1 GPD1 GPR61 GPR68 HAPLN3 HPD HSPB1 HSPG2 ICAM1 IER5L IFI44L IGFBP3 IGFBP6 IKBKE IL34 IL6 INHBA IQGAP2 ISG15 ITGA11 ITGA5 KCNE4 KCNN4 KDELR3 KIFC1 KISS1R LAMA4 LGALS1 LGALS9 LGI1 LIMS2 LMCD1 LOX LPL LTBP2 LTBP4 MAFA MDK MEST MFAP2 MFAP4 MGLL MRC2 MUC1 MXRA5 MXRA8 MYOF NES NEXN NGF NID2 NIPAL4 NMB NRGN OAS3 OLFM2 OLFML2B OSMR PALLD PCARE PCP4 PDLIM2 PDLIM3 PEBP4 PHLDA2 PLAU PLCH1 PLEKHA4 PLEKHG2 PLIN4 PLK3 PLPP4 PLPPR3 POSTN PPP2R5A PRLR PRSS12 PTPRZ1 RAP1GAP2 RAX RCN3 RELB RGS16 RMI1 RRAD RRAS RRH S100A11 S100A3 S100A4 S1PR1 SAMD11 SCNN1A SELPLG SERPINE3 SLC16A8 SLC22A3 SLC30A10 SLC30A8 SLC60A1 SLCO1C1 SMAD9 SMIM43 SMPD3 SOCS3 SORCS2 SPAG4 SPHK1 SPOCD1 SPTBN5 SSC5D SST STAP2 STAT6 STING1 STON2 SYNGR3 TAGLN TCIRG1 TF TGFB1I1 TGM1 THBS1 THBS3 THY1 TMEM144 TMEM184A TMEM255A TNFRSF10D TPM4 TRIM63 TSPAN11 TSPAN2 TTLL6 TYMP VAMP5 VTN XRCC4 ZNF469
